Gene lists read by software from the paper's tables and supplementary files (Rummagene). Names were converted to human gene symbols, whatever the organism studied; row order is not kept.

Genes (13): BEND7, CD48, CMTM7, DOCK10, DOCK9, GOLIM4, MAD1L1, NFATC1, OCA2, SP140, SYNJ2, TBL1XR1, TRAF1
Column: 41467_2022_Article_33093.nxml--Gene
Caption: across CHS and ARIC, are presented for the three CHIP categories in Supplementary Data 1–**3**  Top 20 TET2-CHIP-associated CpGsPDOCK10SP140BEND7CD48GOLIM4TRAF1DOCK9NFATC1CMTM7MAD1L1MMRN2; SNCGSYNJ2TBL1XR1

Genes (1519): AANAT, ABCA4, ABCF3, ABHD15, ABHD16A, ABHD16B, ABHD17C, ABHD4, ABRAXAS1, ACACB, ACAP1, ACER3, ACOT7, ACOX2, ACTG1, ADAM11, ADAM19, ADAP1, ADCY9, ADGRA2, ADGRG1, ADIPOQ, ADM5, ADORA2B, AGAP2, AGO4, AGRN, AHDC1, AHNAK2, AK1, AKNA, AKNAD1, ALDH1A3, ALDH3B1, ALKAL2, ALX3, AMBRA1, AMOTL1, AMOTL2, ANKDD1A, ANKRD28, ANKRD29, ANKRD34A, ANKRD44, ANKRD52, ANKS3, ANO8, ANP32B, ANTXR1, ANTXR2, AOPEP, AP2A2, AP5S1, APCDD1, APOE, AQP5, ARAP1, ARG2, ARHGAP10, ARHGAP27, ARHGAP35, ARHGAP45, ARHGDIA, ARHGEF10, ARHGEF12, ARHGEF16, ARHGEF17, ARHGEF19, ARHGEF3, ARHGEF35, ARID3A, ARID5A, ARL4C, ARMC9, ARMH1, ARNT2, ARPC1B, AS3MT, ASAP1, ASB2, ASCL2, ASPSCR1, ATG16L2, ATOSA, ATOSB, ATOX1, ATP10A, ATP13A4, ATP1A3, ATP5MC2, ATP6V0D1, ATP6V0E1, ATP8B3, ATP9A, ATPAF2, ATXN7L1, AVP, AVPR1B, AXIN2, B3GALT4, B3GLCT, B4GALT1, B4GALT5, B4GALT7, BAHCC1, BATF3, BBS5, BCAT1, BCL3, BCL7B, BCL7C, BCL9L, BCO1, BDH2, BEST4, BGLAP, BHLHE41, BICDL2, BICRA, BIK, BLTP2, BLVRA, BMAL2, BMI1, BMP2, BMP6, BMPR1A, BNIP3, BRD2, BRF1, BRME1, BSPRY, BTBD18, BTBD19, BTBD2, BTBD8, BTG2, C12orf43, C15orf61, C19orf25, C1GALT1, C1QL1, C1QL4, C1QTNF4, C1R, C1orf21, C1orf216, C2CD2, C2orf80, C3orf52, C3orf70, C8orf58, CABLES1, CABP1, CABP4, CACHD1, CACNA2D1, CACNB3, CALB1, CALHM3, CALM1, CAMTA1, CAPG, CAPN8, CAPZB, CARMIL2, CARS2, CASC3, CATSPERZ, CAVIN1, CBARP, CBLN4, CBR3, CBR4, CCDC102B, CCDC33, CCDC47, CCDC6, CCDC85B, CCDC85C, CCDC88B, CCDC88C, CCDC92, CCDC93, CCDC97, CCDC9B, CCN1, CCN2, CCNF, CCNO, CCSER1, CD248, CD300E, CD48, CD6, CD7, CD72, CD86, CD9, CDC42BPB, CDC42BPG, CDC42EP1, CDC42EP4, CDH1, CDH11, CDH15, CDH2, CDIP1, CDK19, CDK3, CDK4, CEBPE, CEL, CELF1, CENATAC, CENPV, CEP112, CERS4, CFAP157, CFAP251, CFAP45, CFAP73, CFAP77, CFAP92, CFD, CFDP1, CGB8, CGN, CHD1L, CHD5, CHD6, CHD7, CHMP4C, CHN2, CHRNA5, CHST1, CHST12, CHST13, CHST15, CHST3, CHSY1, CIBAR1, CILP, CIMIP6, CKAP2L, CLDN15, CLEC3B, CLIC1, CLIC3, CLU, CMIP, CMTM2, CMTM8, CMYA5, CNIH2, CNKSR3, CNOT12, CNR2, CNTNAP1, COL15A1, COL1A1, COL23A1, COL26A1, COL5A1, COL9A2, COMTD1, CORIN, COX14, CPA2, CPA3, CPEB4, CPLANE1, CPNE2, CPNE3, CPNE5, CPQ, CPXM1, CRB2, CREB3L1, CREB5, CREG1, CRHBP, CRIM1, CRLF3, CROCC, CRTAC1, CRYBA1, CRYBA4, CRYL1, CSAD, CSMD1, CSRNP2, CST9, CTDSP2, CTDSPL2, CUEDC1, CUL5, CX3CL1, CXCL5, CXXC5, CYP1B1, CYP4F22, CYSTM1, DAAM2, DAB2IP, DAPP1, DBH, DBNDD1, DCAF5, DCHS1, DCK, DCUN1D1, DDAH2, DDIT4, DEFB124, DENND1A, DENND5A, DENND5B, DGKA, DGKD, DGKE, DHCR24, DHRS11, DHRS3, DIRAS1, DIRAS3, DLK1, DMRT3, DMTN, DNAAF5, DNAH1, DNAI2, DNAJB6, DNER, DNHD1, DNPEP, DOCK10, DOCK2, DOCK3, DOCK5, DOCK6, DPEP2, DPF2, DPF3, DPP4, DPYSL3, DRC1, DRC11, DRC9, DSCAML1, DUSP16, DUSP2, DUSP5, DUSP7, DYNC2I1, EBF1, EBF2, ECE1, EEF1A2, EFCAB11, EFEMP2, EFHC2, EFNB1, EGLN1, EGR1, EGR2, EHBP1L1, EHD4, EIF3D, ELFN1, ELFN2, ELL3, ELMO1, ELOVL2, EMID1, EML5, EN1, ENO1, ENOX1, EPAS1, EPHX1, EPS15, ERF, ERGIC1, ERICH1, ERMP1, ERN1, ESAM, ESPN, ESRP2, ETS2, ETV5, ETV6, EVA1B, EVC, EVPL, EXOC6B, EZH1, F11R, F12, F2RL3, F5, FA2H, FAAH, FAM110B, FAM131C, FAM163A, FAM167A, FAM169A, FAM171A2, FAM20C, FAM219B, FAM234B, FAM24A, FAM53B, FAM8A1, FAM91A1, FARS2, FAXDC2, FBN1, FBRSL1, FBXL16, FBXL18, FBXL7, FBXO17, FBXO27, FCGBP, FEV, FGF17, FGF18, FGF2, FGF20, FITM2, FJX1, FLI1, FLII, FLOT1, FLRT2, FLT1, FLT3, FMNL1, FNBP4, FNDC5, FNIP2, FOS, FOSL1, FOXD4, FOXD4L1, FOXI2, FOXJ1, FOXJ3, FOXL2NB, FOXP1, FREM1, FRMD4A, FRS3, FSCN1, FSTL1, FZD5, G2E3, GAK, GAL3ST2, GALK1, GALNT2, GALNT6, GAS7, GASK1A, GATA3, GBGT1, GBP5, GCNT3, GDF11, GDPD5, GFOD1, GFRA3, GGA2, GJD2, GJD3, GLI3, GLI4, GLIS3, GLP2R, GLS, GMDS, GMPR, GNA11, GNA12, GNA15, GNG11, GNG7, GNG8, GNMT, GNPTAB, GOLGA6A, GOLIM4, GOT2, GP1BA, GP5, GP9, GPR142, GPR25, GPR37, GPR4, GPR65, GPR68, GPRC5C, GPX7, GRB10, GRHL2, GRID2IP, GRIN2C, GRIN2D, GRK1, GRK5, GRK7, GSDMD, GSS, GSX2, GTF2H4, GUCY2D, GUSB, H3-3B, HAAO, HAL, HAPLN3, HAPSTR1, HCRT, HDAC4, HECA, HECW2, HELZ, HELZ2, HIC2, HIF3A, HINT2, HIP1, HLA-B, HLA-C, HLA-E, HLCS, HMG20B, HMGA2, HMGB1, HMGN2, HMX2, HOXA4, HOXA7, HOXB2, HOXB3, HOXB7, HOXC8, HOXD9, HPCAL1, HRC, HRCT1, HS6ST1, HSD11B2, HSD17B1, HSD17B8, HSPB1, HSPB6, HSPG2, ICAM5, IFI35, IFITM3, IFT172, IFT54, IGDCC3, IGDCC4, IGF1R, IGFBP1, IGFBP4, IGSF9B, IKZF1, IL12A, IL17C, IL17REL, IL27RA, ILDR2, IMPG1, INPP5A, INTS15, IQGAP2, IQSEC1, IRF1, IRS1, IRS2, ISG20, ITLN1, ITM2B, ITPKA, ITPKC, ITPR2, JAK1, JAK3, JAZF1, JCAD, JMJD1C, JTB, KAT6B, KAZALD1, KBTBD12, KCMF1, KCNA5, KCNC3, KCNJ4, KCNJ5, KCNK4, KCNN1, KCNS1, KCTD12, KCTD13, KCTD17, KCTD5, KDM1B, KDM6A, KIAA0513, KIAA0586, KIF19, KIF1B, KIF21A, KIF5A, KLF1, KLF11, KLF13, KLF14, KLF7, KLHDC8B, KLHL15, KLHL17, KLHL26, KLHL29, KLHL30, KLHL36, KLHL42, KLHL6, KMT5A, KNDC1, KRT1, KRT2, KRT7, KRT83, KRTAP5-11, L3MBTL4, LAG3, LAPTM5, LARGE2, LASP1, LCN6, LCT, LDB1, LDLRAD3, LDLRAP1, LENG8, LETM1, LFNG, LGALS7, LGALS7B, LGI3, LHFPL2, LIAT1, LIMS1, LIN9, LINGO3, LMO4, LMTK1, LOC728743, LOXL2, LPAR3, LPCAT1, LPIN1, LPIN3, LPP, LRATD2, LRIG1, LRMDA, LRP3, LRP5, LRP6, LRRC1, LRRC4C, LRRC56, LRRC71, LRRC8B, LRRFIP1, LRRK1, LRRN1, LRRN4, LSM4, LTBP1, LY6G5C, LYSMD4, MACF1, MACROD1, MACROH2A1, MAFA, MAML3, MAN1C1, MAN2A2, MAP1A, MAP2, MAP3K13, MAP3K5, MAP3K6, MAP4K2, MAP6D1, MAP7, MAPK11, MAPKAPK3, MARCHF1, MAST1, MAST3, MATCAP1, MBOAT2, MCCC1, MCCD1, MCF2L, MCM3, MCOLN3, MCPH1, MCTP1, MED13L, MEIS1, METAP1D, METRNL, METTL24, MFAP4, MGARP, MIDN, MIEF1, MIGA2, MLLT3, MLLT6, MLXIP, MMACHC, MMP11, MMP14, MMP15, MMP28, MMRN2, MMS19, MOB3A, MORN1, MPL, MPP4, MRM3, MRPL16, MRPL23, MSX1, MT2A, MTA1, MTA3, MTCH1, MTCL2, MTCL3, MTF1, MTFMT, MTHFD1L, MTSS1, MTSS2, MUC2, MUCL3, MXD4, MYCN, MYCT1, MYG1, MYH10, MYH6, MYL3, MYLK4, MYO16, MYO3A, MYO7B, MYRF, MYT1L, NAB2, NABP2, NACAD, NADSYN1, NAP1L4, NAV1, NBAS, NBEA, NBEAL2, NCOR2, NDFIP1, NDST1, NDUFC2, NDUFS5, NDUFS6, NEK5, NEURL1, NEURL1B, NEURL3, NFATC2, NFIX, NGFR, NHERF1, NHLRC4, NIBAN3, NID2, NINJ2, NIPSNAP1, NIT2, NKD1, NLRC5, NLRP6, NMBR, NMUR1, NOD1, NODAL, NOL12, NOS3, NOTCH4, NOTUM, NPB, NPBWR2, NPDC1, NPFFR1, NPTXR, NR2E1, NR2F1, NR2F6, NR3C1, NR5A1, NRARP, NRL, NRSN2, NSUN7, NT5C, NT5C3B, NUAK1, NUAK2, NUDT17, NUDT18, NUDT8, NUP93, NXN, NXPH4, NYAP1, NYNRIN, OAF, OAT, OBSCN, OLFML3, ONECUT3, OPLAH, OPN3, OR6S1, OSBP, OSBPL6, OSBPL7, OTOP2, OTOP3, OTP, OTX1, OTX2, OXT, P2RX7, P3H3, PACS1, PACSIN1, PAF1, PALS1, PANK4, PAQR7, PARD3B, PARP10, PARP6, PAX9, PBX1, PCCB, PCDH12, PCGF3, PCNX3, PCOLCE, PCSK2, PCSK5, PDCD1, PDE1C, PDE6D, PDGFRB, PDLIM1, PDLIM2, PDS5B, PDX1, PDXK, PDZD2, PDZD9, PEA15, PEBP4, PELI2, PER2, PEX14, PGAM1, PGAP3, PGAP4, PGF, PGLYRP2, PGLYRP4, PGS1, PHACTR1, PHETA2, PHF8, PHIP, PHLDA2, PHOX2B, PHYKPL, PI16, PI4KB, PIEZO1, PIGS, PIK3CD, PIK3R2, PINK1, PIP4K2A, PIP4K2B, PIP5K1B, PIP5K1C, PITPNA, PITX1, PIWIL3, PLA2G3, PLAAT4, PLCL2, PLD2, PLD4, PLD6, PLEKHA6, PLEKHA7, PLEKHF1, PLEKHG2, PLEKHH1, PLK3, PLLP, PLP2, PLPPR3, PLVAP, PLXNA1, PLXNA2, PLXNA4, PLXND1, PNMA8B, PNMT, PNRC1, POLE, POLN, POLR1E, POLR2C, POMT2, POU2F1, POU2F3, POU3F1, POU4F1, PPARGC1B, PPFIBP2, PPM1F, PPM1H, PPP1R10, PPP1R13B, PPP1R14A, PPP1R14B, PPP1R16B, PPP1R27, PPP1R9B, PPP2R2A, PPP2R3A, PPP3CC, PPP3R1, PPP6R2, PRCD, PRDM11, PRDM14, PRDM16, PRICKLE1, PRKCH, PRKRIP1, PRKX, PRMT2IP, PROKR1, PROX1, PRPH, PRR15, PRR35, PRRT1, PRRT3, PRSS23, PRTFDC1, PRUNE2, PRXL2A, PSD, PSD3, PSMB10, PSTPIP2, PTDSS1, PTDSS2, PTGDR, PTGDR2, PTGDS, PTH1R, PTMS, PTPRCAP, PURA, PXDC1, PXK, PYROXD2, PYY, QTGAL, QTMAN, QTRT1, RAB11FIP4, RAB15, RAB17, RAB27B, RAB3C, RAB40C, RAB6B, RABEP2, RAC3, RAD51B, RAI1, RALA, RALGDS, RANBP17, RARG, RARRES2, RASA3, RASD1, RASD2, RASGEF1C, RASSF2, RBM20, RBP4, RBPJL, RCAN2, RCBTB2, RCC2, RCN3, RCSD1, RDX, REEP2, REEP4, RENBP, REP15, RETREG1, RFLNA, RFX1, RGS10, RGS14, RGS17, RGS7BP, RHBDL3, RHOBTB3, RHOD, RILP, RILPL2, RIN1, RIN3, RINT1, RIPOR1, RMND5B, RND2, RNF11, RNF112, RNF144A, RNF144B, RNF166, RNF208, RNF220, ROBO4, ROCK2, ROR2, RP1L1, RPH3AL, RPS4X, RPS6KL1, RRAGD, RSBN1L, RSPH1, RSPH9, RSPO3, RTN4RL1, RUBCNL, RUNX1, RUNX3, RUVBL1, RXFP4, RXRA, RXRB, S100A10, S100A5, S100A7A, S1PR1, SAC3D1, SACS, SAMD11, SAMD14, SAMHD1, SAPCD2, SART3, SBK1, SBNO2, SCAP, SCMH1, SCN2B, SCRT2, SCUBE3, SDC3, SDHAF3, SDK2, SEC31B, SELENOM, SEMA3G, SEMA4C, SEMA4F, SEMA6A, SEMA6B, SEPTIN5, SEPTIN9, SERGEF, SERP2, SERPINB9, SERPINE3, SERTAD2, SETD1B, SETD7, SEZ6L, SF3B5, SFRP2, SFSWAP, SFXN5, SGF29, SH2D3A, SH3BGRL3, SH3BP1, SH3PXD2A, SH3PXD2B, SH3RF3, SH3TC1, SH3TC2, SHB, SHFL, SHISA5, SHROOM3, SIGLEC15, SIM1, SIX1, SIX5, SKAP2, SKI, SLC12A7, SLC12A8, SLC16A11, SLC16A7, SLC18A2, SLC19A1, SLC20A2, SLC22A23, SLC25A15, SLC25A20, SLC25A23, SLC25A28, SLC25A29, SLC25A30, SLC25A33, SLC26A2, SLC27A1, SLC27A3, SLC34A3, SLC35D1, SLC35F3, SLC37A1, SLC38A2, SLC38A3, SLC38A9, SLC40A1, SLC41A1, SLC41A2, SLC43A1, SLC43A2, SLC44A4, SLC45A3, SLC4A1, SLC4A9, SLC51B, SLC67A2, SLC6A11, SLC7A7, SLC9A1, SLC9A7, SLC9B2, SLC9C1, SLCO4A1, SLIT1, SLIT3, SLITRK6, SLMAP, SMAD3, SMC1B, SMG9, SMIM3, SMO, SMOX, SMURF2, SMYD2, SMYD5, SNAI3, SND1, SNED1, SNPH, SNX25, SNX30, SNX4, SNX8, SNX9, SOCS1, SOCS3, SORCS3, SORT1, SOX13, SOX15, SOX17, SOX18, SOX7, SP4, SP6, SP7, SPAG17, SPAG4, SPATS1, SPEF1, SPEG, SPINDOC, SPIRE2, SPNS2, SPON1, SPR, SPSB3, SPTB, SPTBN5, SPX, SRCIN1, SRGN, SRPRB, SRRM3, SSC4D, ST3GAL2, ST3GAL4, ST8SIA5, STAB1, STARD10, STAT5B, STC2, STIMATE, STK10, STK11IP, STK3, STK32C, STK39, STMN3, STOML1, STUM, STX1B, STX6, SUSD1, SUSD6, SYCN, SYDE2, SYNGAP1, SYNJ2, SYNPR, SYT6, SYT8, SYTL3, TAC3, TACC1, TACC3, TAF10, TAF9B, TBATA, TBC1D1, TBC1D16, TBC1D21, TBC1D24, TBCD, TBK1, TBKBP1, TBL1XR1, TBR1, TBX10, TBX2, TBX21, TBX6, TCAP, TCEA3, TCEAL5, TCF15, TCF25, TCFL5, TCN2, TDRP, TECPR2, TFAP2B, TFAP2E, TFR2, TGFBI, TGOLN2, THAP2, THAP3, THSD7A, TIE1, TINAGL1, TLE2, TLR5, TM6SF2, TM7SF2, TM7SF3, TMCC2, TMED1, TMEM120B, TMEM132E, TMEM145, TMEM14A, TMEM151B, TMEM163, TMEM184A, TMEM200B, TMEM220, TMEM256, TMEM35A, TMEM37, TMEM39B, TMEM45B, TMEM62, TMEM63A, TMEM86A, TMEM88, TMIE, TMT1A, TMX1, TNFRSF12A, TNIP1, TNN, TNR, TNRC18, TNS1, TNS3, TNS4, TNXB, TOGARAM2, TOLLIP, TOMM20L, TOP1MT, TOP6BL, TOR4A, TOX, TPM4, TRABD, TRADD, TRAF1, TRAF3IP3, TRAIP, TRAK2, TRAP1, TREML2, TRIM11, TRIM15, TRIM31, TRIM50, TRIM72, TRIO, TRIP6, TRPM5, TRPS1, TRRAP, TSC22D1, TSKU, TSPAN2, TSPAN5, TTBK1, TTBK2, TTC33, TTC38, TTC7B, TTF1, TTI1, TUBA8, TUBB, TVP23A, TXNRD1, UBA7, UBASH3B, UBC, UBE2D1, UBE2Q1, UBE2QL1, UBE2Z, UBE4A, UBR5, ULBP1, ULBP2, ULK3, UNC13A, UNC13D, UNC5B, UNK, UNKL, UPF1, UROD, USB1, USP10, USP18, USP22, USP28, USP42, USP47, USP48, USP7, UST, UTP25, VAC14, VAMP5, VANGL1, VARS1, VAV1, VEGFC, VIPR1, VPS18, VTI1A, VTI1B, VWA3B, VWA5B2, VWA7, VWCE, VWF, WASHC4, WDR38, WDR48, WDR70, WDR77, WDR90, WLS, WNK1, WNK4, WNT10A, WNT11, WNT4, WNT5A, WNT6, XKR5, XKR6, XKR8, XXYLT1, XYLT1, YJEFN3, YPEL1, YPEL4, YTHDF1, YWHAG, ZAP70, ZBED3, ZBED4, ZBTB12, ZBTB42, ZBTB46, ZBTB47, ZBTB48, ZBTB7B, ZC3H3, ZC3HAV1L, ZCCHC14, ZCWPW1, ZDHHC1, ZDHHC18, ZDHHC23, ZFAND3, ZFHX3, ZFPM2, ZFYVE28, ZGLP1, ZHX2, ZMIZ1, ZMYND10, ZNF267, ZNF280B, ZNF287, ZNF341, ZNF366, ZNF395, ZNF423, ZNF429, ZNF433, ZNF48, ZNF487, ZNF496, ZNF513, ZNF536, ZNF575, ZNF608, ZNF609, ZNF628, ZNF658, ZNF69, ZNF697, ZNF703, ZNF710, ZNF740, ZNF76, ZNF783, ZNF787, ZNF791, ZNF792, ZNF827, ZNF853, ZNHIT2, ZNRF1, ZNRF2, ZSCAN25, ZSWIM4
Column: 41467_2022_33093_MOESM4_ESM.xlsx-Suppl_Data_1-Unnamed_17
Caption: the ARIC study cohorts (1897 AA and 758 EA participants). Approximately 66% (4912/7422), 84% (**3**)  Supplementary Data 1-9

Genes (1068): ABCA4, ABCA9, ABCB6, ABTB2, ABTB3, ACAP1, ACKR5, ACOT7, ACOX2, ACTR8, ADAM19, ADAP1, ADCY4, ADCY7, ADCY9, ADGRA1, ADGRA2, ADIPOQ, ADORA2A, ADORA2B, ADPRH, AGAP2, AHDC1, AHNAK2, AJUBA, AKNA, AKNAD1, ALDH3B1, ALKAL2, ALOX5, AMN, AMOTL1, AMOTL2, ANAPC16, ANKDD1A, ANKRD11, ANKRD13A, ANKRD33B, ANKRD39, ANKRD45, ANKRD52, ANKS1A, ANO10, ANP32A, ANTXR2, AOAH, APOL6, ARG2, ARHGAP10, ARHGAP18, ARHGAP20, ARHGAP22, ARHGAP27, ARHGAP32, ARHGEF12, ARHGEF17, ARHGEF26, ARHGEF3, ARID3A, ARL4C, ARMC9, ARMH1, ASAP1, ASGR1, ASPSCR1, ATAD2B, ATG16L2, ATOH8, ATOSB, ATP5MC2, ATP6V0E1, ATP8B1, ATP9A, AVP, AVPR1B, B4GALT1, BAHCC1, BATF2, BBS2, BCAT1, BCL6, BCL7C, BCL9, BCL9L, BCO1, BEST4, BHLHE41, BIK, BLVRA, BMF, BMP2, BMP6, BMPR1A, BOP1, BRME1, BRPF3, BSPRY, BTBD8, BTG2, C15orf61, C1GALT1, C1QL1, C1QTNF2, C1QTNF7, C1R, C1orf21, C20orf141, C3orf18, C3orf70, CABLES1, CABP1, CABP4, CACHD1, CACNA2D4, CACNB3, CALCOCO2, CALHM3, CALM1, CAMTA1, CAPG, CAPN8, CAPZA2, CAPZB, CARD11, CARMIL2, CARS2, CASTOR1, CATSPERZ, CAVIN2, CBARP, CBFA2T3, CBLN3, CCDC102A, CCDC170, CCDC6, CCDC85B, CCDC88C, CCDC92, CCDC93, CCDC97, CCDC9B, CCN1, CCND2, CD177, CD248, CD38, CD3E, CD5, CD6, CD7, CD72, CDC42BPB, CDC42BPG, CDC42EP3, CDH15, CDH2, CDIP1, CEL, CELF1, CEP128, CERS4, CETP, CFAP45, CFAP73, CFAP91, CFAP92, CFDP1, CHCT1, CHD4, CHMP7, CHN2, CHRNA5, CHRNE, CHST11, CHST12, CIBAR1, CLDN15, CLEC16A, CLEC3B, CLMP, CLSTN2, CMIP, CNBD2, CNGB1, CNN3, CNNM4, CNOT12, CNR2, COL18A1, COL26A1, COL4A2, COL5A1, COL9A2, COPZ2, CORO1C, COX14, COXFA4L2, CPA3, CPE, CPEB3, CPEB4, CPLANE1, CPN2, CPNE5, CPQ, CREB3L1, CREB5, CREG1, CRHBP, CRIM1, CRLF3, CRYBB1, CRYL1, CSF2, CSRNP1, CUEDC1, CUL1, CUL5, CUX2, CXCL3, CXXC5, CYB5R5, CYGB, CYP4F22, CYRIA, CYSTM1, DAB2, DAGLA, DAP, DBH, DBNDD1, DCBLD1, DCHS1, DCLK3, DCPS, DCUN1D1, DENND1A, DENND5A, DENND5B, DGKD, DGKZ, DHX29, DHX8, DIAPH3, DICER1, DIP2B, DIPK1B, DLEU7, DLL4, DNAH10, DNAI2, DNAJC5, DOCK3, DOK2, DPEP2, DRD4, DSG2, DUSP16, DUSP2, DUSP5, DUSP7, EBF1, EBF2, ECE1, ECHDC2, EEIG1, EEPD1, EFCAB11, EFHC2, EGF, EGLN1, EGR2, EHD3, EHD4, ELK3, ELL3, ELMO1, ELP3, EMID1, EMILIN2, EML5, EMP1, ENOX1, EPHA1, EPHA2, ERF, ERGIC1, ERI3, ERICH1, ERO1B, ESAM, ESYT3, ETS1, ETS2, ETV5, ETV6, EVA1B, EXOSC7, EXT1, EZH1, FADS2, FAM110B, FAM114A1, FAM117A, FAM135B, FAM171B, FAM227B, FAM53B, FAM91A1, FAR2, FARP2, FARS2, FAT3, FAXDC2, FBXL14, FBXL18, FBXO17, FBXO36, FCER1A, FDFT1, FFAR4, FGF18, FGF2, FGF20, FGFBP2, FITM1, FITM2, FKBP5, FKBP9, FLI1, FLII, FLOT1, FLRT2, FLT3LG, FMNL1, FMNL2, FNDC3A, FNDC5, FNIP2, FOSL1, FOXI2, FOXJ1, FOXJ2, FOXJ3, FOXK1, FOXP1, FRRS1, FTO, GALNT2, GAS2L2, GAS2L3, GATA2, GBP5, GBP6, GCLM, GDF11, GDPD5, GFOD1, GFRA3, GGA2, GIMAP4, GLI3, GLIS1, GLS, GMDS, GNA12, GNAI1, GNB5, GNG2, GNG7, GNG8, GNPTAB, GP9, GPRC5A, GPSM3, GRAMD4, GRB14, GRHL2, GRID2IP, GRK2, GRK5, GRK7, GSTP1, GTF2H4, GTPBP1, H2BC18, HAAO, HACL2, HAND1, HAPSTR1, HCFC1, HECW2, HELZ, HEXIM1, HIC2, HIVEP2, HLA-DMA, HLA-DMB, HLCS, HLF, HMGA2, HNRNPUL1, HOMER3, HOXA10, HOXA7, HOXA9, HOXB2, HOXB3, HOXB7, HPS6, HS6ST1, HSPG2, HTRA3, HTT, ICAM3, IFT172, IFT54, IGDCC3, IGDCC4, IGF1R, IGFBP4, IKZF1, IL27RA, IL3, ILDR2, INPP4A, INPP5A, INPP5J, INPPL1, INTS7, IPO11, IQGAP2, IQGAP3, IQSEC1, IRAG2, IRF2, ISCA1, ISG20, ITGA11, ITGA5, ITGA9, ITPKB, ITPKC, ITPR2, JADE2, JAK1, JAK3, JAZF1, JCAD, JMJD1C, KANK2, KAT6B, KAZALD1, KBTBD11, KCNC3, KCNIP1, KCNJ4, KCNJ5, KCNK15, KCNK4, KCNS1, KCTD13, KCTD2, KDM1B, KDM4B, KIAA0586, KIF1C, KIF21B, KIF26B, KIF5A, KIFC1, KLF7, KLF9, KLHDC8B, KLHL18, KLHL25, KLHL26, KLHL29, KLHL3, KLHL6, KLRG1, KRT1, KRT2, KRT7, KRT8, L3MBTL4, LAG3, LAPTM4B, LAPTM5, LARGE2, LASP1, LCK, LCN6, LCN8, LDB1, LDLRAD3, LDLRAP1, LETM1, LFNG, LHFPL2, LIAT1, LIMS1, LIN9, LIPF, LMAN2, LMO4, LMTK1, LOC728743, LOXL1, LOXL2, LOXL3, LPAR3, LPIN1, LRATD2, LRIG1, LRMDA, LRP5, LRRC1, LRRC56, LRRK1, LRRN4, LTBP3, LY86, LYPD6, LZTS2, MACF1, MACROD1, MAML2, MAML3, MAN1C1, MAN2A2, MAP1LC3B2, MAP2K6, MAP3K14, MAP3K5, MAP3K6, MAP4K2, MAP6D1, MAP7, MAPK13, MAPRE2, MARCHF9, MATCAP1, MBLAC1, MCOLN3, MCPH1, MCTP1, MDFI, MED12L, MED13L, MEF2C, MEF2D, MEGF10, MEIS1, METAP1D, METRNL, METTL24, METTL8, MFAP4, MGAT5, MGMT, MICAL2, MIEF1, MLLT3, MLNR, MMACHC, MMP11, MMP28, MMRN2, MMS19, MOB3A, MPG, MPHOSPH9, MPL, MT2A, MTA3, MTCH1, MTCL2, MTFMT, MTSS1, MTSS2, MTURN, MVB12B, MYADM, MYCT1, MYH10, MYL6B, MYLK4, MYO1C, MYO1E, MYO5C, MYPOP, NAPA, NAPB, NAV2, NBEA, NBEAL2, NCOR2, NDFIP1, NEK5, NEURL1, NEURL1B, NFIL3, NFIX, NFKBID, NGFR, NHERF1, NHSL3, NID1, NIPSNAP1, NLK, NLRC5, NOD1, NOTCH1, NOTCH3, NOTCH4, NOX3, NPBWR2, NPFFR1, NRARP, NRL, NRM, NSMCE1, NSUN7, NT5C3B, NTF3, NTS, NUAK2, NUDT14, NUMA1, NYNRIN, OAF, OAT, OCLN, OGFR, OSBPL6, OVCH1, P2RX7, PACS1, PACSIN1, PAG1, PAIP2B, PALS1, PANK4, PAQR7, PARP12, PARP16, PARP6, PBX1, PCBD2, PCDH12, PCED1B, PCSK2, PCSK5, PDCD1, PDE1C, PDE6D, PDGFRA, PDGFRB, PDGFRL, PDLIM1, PDXK, PDXP, PDZD2, PEA15, PEAR1, PEBP4, PELI2, PELP1, PER1, PEX14, PFKFB4, PGAP4, PGF, PGLYRP2, PHF8, PHLDB3, PIEZO1, PIGS, PIK3C2B, PIK3CA, PIK3CD, PINK1, PIP4K2A, PIP5K1B, PIP5K1C, PKNOX2, PLAAT4, PLBD1, PLCD1, PLCH2, PLD4, PLEKHA6, PLEKHF1, PLEKHG2, PLEKHH1, PLK3, PLOD2, PLP2, PLVAP, PLXNA1, PLXNA4, PLXND1, PNMA8B, PNMT, POLR1E, POMT2, POU2F1, PPARGC1B, PPCDC, PPM1B, PPM1F, PPM1H, PPP1R10, PPP1R14B, PPP1R16B, PPP2CA, PPP2R2A, PPP2R5A, PPP3CC, PRDM11, PRDM16, PRKCE, PRKCH, PRKCQ, PROCR, PRPF39, PRR35, PRRT1, PRRT3, PRSS23, PRUNE2, PRXL2A, PSTPIP2, PTDSS2, PTGDR2, PTGDS, PTGFRN, PTGIR, PTH1R, PTPRA, PTPRCAP, PXDC1, PYROXD2, QRICH2, QTGAL, RAB27B, RAB3C, RAB43, RAB6B, RAB8B, RABEP2, RAD51B, RADIL, RAI1, RALGPS2, RANBP17, RAPGEF2, RARG, RASA3, RBM20, RCAN2, RCC2, RDX, REEP2, REXO1, RFLNA, RFTN1, RFX1, RFX8, RGS14, RGS17, RHOBTB3, RIN2, RIN3, RINL, RIPOR1, RNASE6, RNF11, RNF144A, RNF144B, RNF166, RNF2, RNF220, ROBO4, ROCK2, ROR2, RP1L1, RPH3AL, RPS4X, RPS6KA1, RPS6KA2, RPS6KL1, RSBN1L, RTN4RL1, RUBCNL, RUNX1, RUNX3, RXRA, S100A5, S1PR1, SCAMP2, SCFD2, SCMH1, SCN1B, SCOC, SCRT2, SCUBE3, SDCBP2, SDHAF3, SDK2, SEL1L3, SEMA3C, SEMA4C, SEPTIN11, SEPTIN5, SERPINB9, SERPINE3, SERPINH1, SERTAD2, SFN, SFT2D2, SGF29, SH2B3, SH2D3C, SH2D7, SH3BP4, SH3PXD2B, SH3RF3, SH3TC1, SH3TC2, SHB, SHFL, SIGLEC15, SIK3, SKI, SKIDA1, SLAMF1, SLC12A8, SLC12A9, SLC16A13, SLC16A7, SLC19A2, SLC1A2, SLC20A2, SLC22A5, SLC25A15, SLC25A22, SLC25A28, SLC25A30, SLC2A1, SLC35D1, SLC35F3, SLC35F6, SLC38A2, SLC40A1, SLC41A1, SLC41A2, SLC43A2, SLC44A4, SLC45A3, SLC6A2, SLC7A7, SLC9A1, SLC9A7, SLC9C1, SLIT1, SLIT3, SMAD7, SMC1B, SMCO2, SMCO4, SMIM3, SMPD3, SMYD2, SNAP47, SND1, SNED1, SNPH, SNX8, SNX9, SOCS2, SORBS2, SORCS3, SORL1, SOX13, SOX17, SOX18, SOX7, SP4, SPATA24, SPATS2, SPEF1, SPEF2, SPNS2, SPPL3, SPRED2, SPTLC2, SPX, SSBP2, SSR1, ST3GAL2, ST3GAL5, ST8SIA1, STAB1, STAG1, STARD9, STIMATE, STK10, STK24, STK40, STOML1, STT3B, STXBP4, STXBP6, SUGCT, SUN2, SUSD6, SVIL, SYDE2, SYNGAP1, SYNJ2, SYPL1, TACC1, TACC3, TAL1, TAMALIN, TARS3, TBC1D14, TBC1D16, TBC1D24, TBCD, TBK1, TBL1XR1, TBX21, TBX6, TCAP, TCEA3, TCEANC2, TCF7L1, TCFL5, TCN2, TDRP, TECR, TENM2, TFAP2E, TFR2, THSD4, TIE1, TIGD2, TIMP2, TINAGL1, TLCD5, TLDC2, TLE2, TLR5, TM6SF2, TMC8, TMED1, TMEM131, TMEM163, TMEM17, TMEM39B, TMEM45B, TMEM63A, TMEM94, TMOD3, TMT1A, TNF, TNFAIP8, TNFRSF12A, TNFRSF8, TNFSF10, TNRC18, TNS1, TNS3, TOM1L1, TPM4, TPST1, TRADD, TRAF1, TRAIP, TRAK2, TRAP1, TRAPPC3, TRERF1, TRIM50, TRIO, TRPM2, TRPS1, TSPAN2, TSPAN5, TTBK1, TTC33, TTC38, TTI1, TTLL9, TUBB1, TVP23A, TXNRD1, TYRO3, UBASH3B, UGGT2, ULK4, UQCC4, USP24, USP28, USP42, USP47, USP7, UVRAG, VAMP8, VARS1, VPS37B, VPS45, VTI1A, VWA7, VWC2, VWF, WASHC4, WDR70, WDR88, WDR91, XKR6, XKR8, XPO1, XPO6, XXYLT1, XYLT1, YPEL4, ZAP70, ZBTB18, ZBTB38, ZBTB42, ZBTB7B, ZBTB8A, ZC3H3, ZCCHC14, ZDHHC18, ZDHHC23, ZFAND2B, ZFAND3, ZFHX3, ZFPM1, ZFPM2, ZFYVE21, ZFYVE28, ZGLP1, ZHX2, ZMIZ1, ZNF136, ZNF296, ZNF366, ZNF395, ZNF433, ZNF48, ZNF487, ZNF608, ZNF609, ZNF618, ZNF697, ZNF703, ZNF710, ZNF740, ZNF787, ZNF792, ZNRF1, ZSWIM6
Column: 41467_2022_33093_MOESM4_ESM.xlsx-Suppl_Data_2-Unnamed_17
Caption: the ARIC study cohorts (1897 AA and 758 EA participants). Approximately 66% (4912/7422), 84% (**3**)  Supplementary Data 1-9

Genes (568): AAK1, ABCC2, ACAP3, ACO1, ADAM19, ADAP1, ADAT1, ADIG, ADORA2A, AIP, ANKRD11, ANKRD33B, ANKS3, ANTXR1, AOAH, AP2A2, ARF3, ARF5, ARHGAP1, ARHGAP15, ARHGAP18, ARHGEF10, ARID5B, ARL4C, ARMH1, ARPP19, ARRDC5, ARSG, ASAP1, ASGR1, ASTL, ATAT1, ATG4D, ATP6V1B2, B3GNT2, BAHCC1, BAIAP2L1, BCL2, BFSP1, BIN2, BNIP3, BTBD16, BUB1, C11orf42, C5AR2, CABIN1, CALHM1, CAMKMT, CARS2, CASR, CBFA2T3, CCDC102A, CCDC116, CCDC12, CCDC149, CCDC85C, CCDC88B, CCDC92, CCL26, CCR1, CCR7, CD48, CDC42BPB, CDHR2, CDX1, CEBPE, CECR2, CELF6, CEP41, CEP72, CERS6, CFAP251, CHCHD5, CHRNA6, CHST15, CHSY1, CIBAR1, CIBAR2, CLASRP, CLMP, CLNK, CLRN2, CMC1, CMIP, COL23A1, COL4A1, COL9A2, COTL1, CPLX1, CPM, CPNE2, CPQ, CPT2, CRADD, CREB3L2, CRYL1, CTSZ, CYGB, CYP2A13, CYP2S1, CYP4F3, CYRIA, D2HGDH, DAPP1, DCAF4L1, DENND2D, DERA, DIP2C, DNAH17, DNAI1, DNASE1L3, DNHD1, DOCK1, DOCK10, DOCK5, DOK2, DOP1B, DOT1L, DQX1, DRC9, DUSP14, DUSP22, DYNC1H1, DYNC1I2, DYNC2I1, EBF3, EFNB2, EFR3A, EHD1, EIPR1, ENO1, ENTHD1, EPHA2, EPHA4, ESPNL, ETS1, ETV6, EXT1, EXTL3, F9, FAM120B, FAM13A, FAM53B, FAM91A1, FAT1, FBLN5, FBRSL1, FCRLB, FER, FFAR3, FGD4, FHAD1, FLT1, FNBP1, FOXK1, FOXK2, FOXN3, FRY, FSTL1, FTH1, FTO, GAL3ST2, GALM, GALNT2, GAS7, GET4, GLT1D1, GMDS, GNA12, GNB1, GNG7, GOLGA3, GOLIM4, GP1BA, GPC6, GPR157, GPR65, GRK2, GRK5, GRPEL2, GSAP, GSTO1, HAL, HDAC3, HDAC4, HECTD4, HEG1, HEPHL1, HERPUD2, HEYL, HLA-DOB, HMGN4, HMHB1, HOXA4, HPCAL4, HRC, HTRA3, HTT, IER5, IGSF21, IL1A, IL1R1, IL1R2, IL27, IL2RA, IL2RG, INPP5A, ISG15, ITGAE, ITGB7, ITPKB, ITPRIP, JARID2, JCAD, KBTBD11, KBTBD6, KCNK4, KIAA0513, KIAA1549L, KIF13B, KIF5B, KIF7, KIN, KLF13, KLHL29, KLHL40, KLRK1, KSR1, LARP4B, LARS2, LCP1, LDLR, LETM1, LMTK1, LOXL2, LPCAT1, LPIN1, LRG1, LRP1, LRRK1, M1AP, MACF1, MAML3, MAP1LC3B2, MAP3K13, MAP7, MAST3, MBD6, MCCC1, MCF2L2, MCTP1, MED12, MEF2D, MEPCE, METTL22, MGAT5, MICALL2, MLLT1, MOB3A, MRM3, MRO, MSH2, MSRB2, MT2A, MTF1, MTHFD1L, MTSS2, MTURN, MYCBP2, MYEOV, MYH10, MYH3, MYLK4, MYO16, MYO1H, MYOM3, NACC2, NADSYN1, NCLN, NDUFS6, NEIL1, NEK7, NEURL3, NIBAN1, NINJ2, NIPAL2, NKX2-2, NLRC3, NOP10, NOTCH1, NOTCH3, NPHP4, NQO2, NSMCE1, NT5E, NTAN1, NTN1, NUDCD3, NUP153, NUP93, NUS1, OR52K2, OR6M1, OTUB2, OXT, P2RX7, PACC1, PACSIN1, PADI2, PAG1, PAPOLA, PAPSS1, PARD3, PASK, PATL2, PCNX2, PCSK5, PDCD11, PDE6A, PDGFRB, PELI2, PEX14, PFKFB3, PGLYRP4, PHKG1, PI4KB, PIGR, PIK3CD, PIK3R1, PIM3, PIP4K2A, PIP4P2, PITPNM2, PLCH1, PLEKHA7, PLEKHF1, PLEKHO1, PLGRKT, PLPPR3, PLXNC1, POLE, PPP1R27, PPP2R2A, PPP6R2, PPTC7, PRAM1, PRDM2, PREP, PRORP, PROX1, PRPF8, PRTFDC1, PRTN3, PTCRA, PTGER1, PTGER2, PTH1R, PTK6, PTPN14, PYM1, QSOX2, QTGAL, QTRT1, RAB19, RAB20, RAB7A, RADIL, RALB, RAMP3, RASA3, RASSF3, RCAN2, RCOR1, RDH5, RENBP, REP15, RFX8, RGCC, RHOD, RHOG, RIN2, RIPOR2, RIPOR3, RNASE10, RNASE2, RNF130, RNF217, ROPN1L, RPS6KA2, RXRA, RYBP, S100A7A, S100A8, SAC3D1, SALL2, SAMD7, SBNO2, SCAP, SCIMP, SCN8A, SECTM1, SEMA5B, SEMA6B, SERPINB13, SERPINF1, SETD1A, SFSWAP, SFT2D3, SGK1, SH2B2, SH2B3, SH2D4A, SH3BP4, SH3BP5L, SHROOM3, SIK3, SKI, SLAMF6, SLC11A1, SLC17A6, SLC25A30, SLC2A1, SLC2A5, SLC38A12, SLC38A9, SLC45A1, SLC45A4, SLC47A1, SLC51A, SLC7A5, SLITRK3, SMAD3, SMC5, SMCHD1, SMIM24, SNN, SOD3, SORL1, SP6, SPIDR, SPINDOC, SPIRE2, SPTB, SRCIN1, SSH2, ST14, ST6GALNAC1, STK32C, STK38L, STK39, STX7, SUB1, SUGCT, SUSD6, SVIL, SYNE3, SYNGR3, SYNJ2, SYT17, SYT6, SYTL3, TBC1D1, TBC1D16, TBC1D4, TBCB, TBCD, TBL1XR1, TCEA3, TECPR1, TERF2IP, TEX101, TEX2, TICRR, TIMCC, TIMP2, TKFC, TLDC2, TLR9, TM4SF19, TM7SF3, TMC8, TMEM132E, TMEM175, TMEM181, TMEM243, TMEM256, TMEM266, TMTC2, TNF, TNFAIP8, TNFRSF11A, TNFRSF1B, TNFRSF21, TNFRSF9, TNN, TNS3, TNXB, TOP1MT, TP53INP2, TPCN2, TRABD, TRAF1, TRAF2, TRAF3IP3, TRERF1, TRIM15, TRIM26, TRIM27, TRIM40, TRIM59, TRNP1, TRPM2, TRRAP, TSNARE1, TTC22, TTC7A, TTC7B, TTLL4, TTYH3, TUBA4A, TUBGCP2, UBE2N, UBE2O, UBE4A, UBR5, UBXN1, UCP2, UNK, UNKL, USP53, USP7, UVSSA, UXS1, VARS1, VASP, VIPR2, VPS25, VPS37B, VTI1A, VTI1B, VWA3B, WDR27, WDR70, WNT4, WNT5B, WRAP73, XXYLT1, XYLT1, YWHAG, ZBTB12, ZBTB46, ZBTB7B, ZC3H11A, ZC3H12A, ZCCHC12, ZCCHC14, ZCCHC24, ZDHHC23, ZFR2, ZMIZ1, ZNF19, ZNF212, ZNF256, ZNF423, ZNF469, ZNF783, ZNF791, ZSCAN16
Column: 41467_2022_33093_MOESM4_ESM.xlsx-Suppl_Data_3-Unnamed_26
Caption: the ARIC study cohorts (1897 AA and 758 EA participants). Approximately 66% (4912/7422), 84% (**3**)  Supplementary Data 1-9

Paper: PMC9468335 (part 1 of 3)
